Paper: PMC10848878
Gene lists read by software from the paper's tables and supplementary files (Rummagene). Names were converted to human gene symbols, whatever the organism studied; row order is not kept.

Column: EVA-17-e13652-s001.pdf-0-Class
Genes (5): ATP5PF F5 CYRIB F2 F3
